Gene lists read by software from the paper's tables and supplementary files (Rummagene). Names were converted to human gene symbols, whatever the organism studied; row order is not kept.

Genes (7): AQP1, INS, PC, TFPI, GJB2, SERPINB1, CD44
Column: mhealth_v9i2e19594_app1.docx-2-Unnamed_0
Caption: used questionnaire items from existing studies (Table 1) and conducted reliability and validity checks (**Multimedia Appendix 1**)

Paper: PMC7899802
